Gene lists read by software from the paper's tables and supplementary files (Rummagene). Names were converted to human gene symbols, whatever the organism studied; row order is not kept.

Genes (192): KAT2A, DNAH10, RFK, ZNF627, KANSL1L, RTN4RL2, HECW1, PRKRIP1, LAPTM5, ZFAT, COPZ1, RTP3, TNF, GPR3, UBXN10, MBD5, LRRC41, CCDC88C, STARD10, TMEM121, TASP1, DYNC1LI1, CRYZL1, SOX13, PROCA1, RAB11FIP5, SPEG, FGF19, FOXF1, AREG, LYRM9, ZFR2, LPCAT1, DACT3, SYCE2, PLEKHG6, GNAI2, DHX35, ASCL2, ANKRD11, GREB1, PRR15L, QTGAL, SIAH3, PDE6D, TUBB, DAGLA, SH3BGR, PITPNA, BAIAP3, CD22, CAPN15, APOC3, SPATA31H1, HDAC3, CXXC5, TTL, XXYLT1, PIK3AP1, USP6, UVSSA, CWC25, DUSP18, SLC2A7, NRN1, SYT9, VSX2, CHD4, THBS1, E2F1, SACK1H, ANO10, GET3, NAPSA, GAK, R3HDM2, TGFBR3, NDUFA10, MYL7, SKAP2, TAP1, MUS81, EIPR1, SEMA4G, PLSCR1, AXIN2, GAB4, IL20RA, CDC73, RIN2, ZNF584, RFTN1, MAP6, MGMT, PLEKHA6, EXT1, SWSAP1, H1-8, NT5C1A, HDAC4, STK32C, FAM216B, XYLT1, DDC, ARHGEF18, NDST1, USPL1, ANKLE1, ST8SIA5, RETNLB, LRRC3B, TBC1D16, SLC6A2, CLXN, HLA-DOA, AFG3L2, DAPK3, ATXN7L1, SLC5A5, G2E3, UXS1, EPHX2, ZDHHC23, NLRC5, SACK1C, SPATA18, PREX1, TRAF4, AQP11, PTPRG, USP3, CPNE4, TMCO4, SMIM14, CRB2, NXN, CDH23, MANSC1, ACOX2, PITPNM2, PARVA, KSR1, ROR2, LRPAP1, STK39, FAM20C, DMWD, GPRIN1, TGFB1, KRT3, KIF26B, SLC44A4, DEGS2, ATP8B4, FCGBP, LAPTM4A, NMNAT3, PLOD1, PCDH12, MFF, FUCA1, IVL, IGDCC3, TRIM62, VWC2, ZMIZ1, UCKL1, TNRC18, IFITM1, RSPO1, AMOTL1, TCF7L1, EXOC4, LDLR, STK24, GAREM2, SFSWAP, VAC14, ABTB2, DHCR24, MVB12A, NGB, GPD1L, SDR9C7, MBOAT1, SOX5, TRRAP, TCEA2, B3GNT2, CTNND2, TOP1MT, ABCB8
Column: 13148_2020_934_MOESM3_ESM.xlsx-Table_S1-Unnamed_3
Caption: samples pruned at linkage disequilibrium (LD) r2 < 0.1 by the R package LDlinkR [7**4**]  Additional file 3: Table S1. Epigenome-wide association analysis on persistant cocaine use (p<0.001). Table S2. Epigenome-wide association analysis on HIV severity (p<0.001). Table S3. Epigenome-wide association between candidate CpG sites and other substance use. Table S4. SNP instruments for two-step epigenetic mendelian randomization. Table S5. Mendelian randomization on cocaine use affecting six cell type proportions in blood. Table 6. Gene ontology(GO) pathway enrichment analysis and joint mediation effect

Genes (310): CEMP1, NTSR2, GUCA2A, ADAP1, GNG5, TAP1, ESPNL, POLR2K, TG, LRP5, CTSZ, CDHR1, SESN3, STK35, ANKRD34A, ATP10A, ZFP36L1, ARHGEF12, KANSL1L, RHOBTB2, KIF18B, LY6G5C, FKBP9, TTPA, C3orf62, MCOLN2, G2E3, SPINDOC, PLXNA1, SYCE1L, SNED1, BCAT1, KRT75, PARP14, NXN, PHB1, YKT6, GIMAP5, MRPL9, SHC2, NLRC5, GALNT2, IFIT1, ADAMTS3, DPP9, USP40, MEX3B, HLA-DQB2, HSPB7, ARHGEF16, TMTC2, INPP5A, TRIM22, CERS6, PLD2, MAP4K2, TMOD3, KCTD1, CPNE6, LPIN1, COX14, SPIRE2, SAA4, SHISA9, HERC5, UGCG, MPHOSPH8, ZDHHC11, GAN, TFCP2, LAP3, C4orf36, ZBTB7B, TBC1D16, LAPTM5, PLAAT2, FHDC1, RIGI, IFI44L, GABRD, ARPC1B, ADGRD1, PRR15L, MARCKS, CSF1R, TBX4, DYM, SMPD3, PGLYRP1, SEMA3A, SKI, SLFN5, PLEKHG4B, ADCYAP1R1, CDR2, PTPN21, FBLN5, ZFPM2, HELZ2, HEXB, WDR33, CALCRL, WNK1, EEFSEC, ISL1, NCS1, DYNLT4, CYB5R4, FGD4, SEMA3C, CDKL2, TRAP1, VGF, MS4A8, TSPAN5, TMEM9, IFITM1, ZFP41, EPHX1, C14orf132, SUSD1, MFHAS1, NTM, KRT84, PTPN14, MX2, TOM1L1, TOGARAM2, EDN2, HADHB, TCF25, CDH11, PRICKLE1, TRAM1L1, ARL2, NSMCE1, DOK2, RASA3, MX1, MCU, SFMBT2, XYLB, NAPA, DDAH2, NICN1, UXS1, PTS, SLC43A1, LRBA, BMP8B, SH3PXD2B, C1QL1, ABCA3, FKBP4, VAV3, CCDC92, GNG7, PDZD8, SLC6A13, SBNO2, YJU2B, SOCS3, IRF2BPL, CFD, CD101, C2CD4A, SLC41A1, PLEKHA2, NUBPL, VMP1, DLL4, GAS7, ZMAT2, VPS4A, KRTAP1-1, HDAC1, DECR2, TMEM88, AFG2A, RALGDS, CDC42BPB, TLX2, GNL1, ZNF559, DAPK1, UNC119B, MAP3K7CL, PLEKHA7, RNF145, CUX2, GLDN, MYO5C, HS3ST3B1, ITGBL1, PLA2G4D, SNX27, PHRF1, DAB1, FAM53B, KDELR1, KLHL29, TAF10, TNFRSF1A, SLC9A3, SYNGAP1, SORBS2, DOCK4, SNAPC1, ATAT1, SACS, TINAGL1, PARP12, AP3B2, NOTCH1, STK38L, TECR, JARID2, RIN2, JAM3, CEACAM4, HNRNPA0, IFIT5, ANKRD45, IGFBP4, LTBP1, CHERP, ZNF267, ST8SIA6, MED13L, ZNF536, ZC3H11A, MAN2B1, PLSCR1, PPP1R16B, ASIC2, ANK3, CHRNA5, CIMIP1, NWD1, WFDC1, PDE7A, HEXD, RNF44, CHST6, BCL2L2, CACNA1E, JAKMIP3, ZNF594, TBC1D24, DARS1, MNS1, IFI44, TMEM132D, CRYGN, FBN1, GRK2, UTP11, TMPRSS12, ANXA4, RNF220, BMP6, AGRN, CMPK2, FMOD, HTRA3, MTMR9, POU2F2, KLF16, SLC46A1, ADARB2, SACK1B, TTLL7, KIF6, TNXB, RNASE11, HEG1, DOK6, VSTM2B, GRIK3, EXD3, CRADD, KCNK3, SOX8, MYO1E, CHST14, SLC6A19, GNA12, ERC2, SPIDR, DPYSL4, ACSF2, PDE4DIP, STX18, CALHM6, ENC1, VWA3A, TPST1, BRSK2, DLL1, LIMD1, OAS3, MYH15, EPOP, WFIKKN2, COPS6, USP18, SLC16A7, UNC13A, IRS2, ADAMTS19
Column: 13148_2020_934_MOESM3_ESM.xlsx-Table_S2-Unnamed_3

Genes (13): CX3CR1, EPSTI1, PARP9, RIN2, KANSL1L, PLSCR1, IFIT3, IFITM1, UXS1, MX1, TAP2, TAP1, NLRC5
Column: 13148_2020_Article_934.nxml--Nearest_gene
Caption: dependence [73]. The effect estimates of the association between 8 SNP instrumental variables and 1**5**  Two-step epigenetic Mendelian randomization on cocaine and HIV severity (n = 1177)95% CIEPSTI1IFIT3MX1CX3CR1PARP9TAP1IFITM1TAP2PLSCR1UXS1NLRC5RIN2C2orf67

Paper: PMC7491141
